Source: Rummagene, which extracts columns of genes from supplementary tables. Genes are given as human symbols even where the study used another organism, and not in the table's order.

Genes (11): CD19 CD34 CD38 CD58 CD81 CEACAM6 IL3RA ITGA6 MME NRP1 PTPRC
Column: mjhid-8-1-e2016024.nxml--Marker

Paper: PMC4848021
